Paper: PMC12955850
Gene lists read by software from the paper's tables and supplementary files (Rummagene). Names were converted to human gene symbols, whatever the organism studied; row order is not kept.

Column: v1.xml-Table_1-Target
Genes (9): DHX58 JAK1 IRF3 TRIM25 TYK2 RIGI STAT1 IFIH1 STAT2
